Paper: PMC6249247
Gene lists read by software from the paper's tables and supplementary files (Rummagene). Names were converted to human gene symbols, whatever the organism studied; row order is not kept.

Column: 41598_2018_35218_MOESM6_ESM.xls-Hs_GERAS_varImp-Table_S5
Caption: cells. The trained GERAS, utilizing inputs from multiple genes (Supplementary Fig. S8, Supplementary Table **S5**)  Table S5
Genes (988): AAK1, ABCC8, ABCF1, ABHD2, ABI1, ABLIM1, ACAA2, ACADVL, ACLY, ACP1, ACTN4, ACTR10, ACTR2, ACTR3, ADAR, ADGRG1, ADIPOR1, AFDN, AFF1, AFF4, AHI1, AIMP1, AK2, AKAP13, AKAP9, AKIRIN1, ALCAM, ALG5, ALKBH5, ANAPC11, ANAPC5, ANKRD10, ANKRD12, ANKRD17, ANKRD36, ANP32B, ANXA11, ANXA2, AOPEP, AP2B1, AP2M1, AP2S1, AP3D1, API5, APLP1, APP, ARCN1, ARF3, ARFGAP3, ARFGEF2, ARFGEF3, ARGLU1, ARHGAP1, ARHGAP5, ARHGDIA, ARID4B, ARL1, ARL2, ARL3, ARL6IP4, ARL6IP5, ARL8B, ARLN, ARPC1A, ARPC4, ARPC5, ARPP19, ARRDC3, ASAH1, ASPH, ATF6, ATOX1, ATP1A1, ATP2B1, ATP5F1D, ATP5MC1, ATP6AP1, ATP6V0D1, ATP6V0E2, ATP6V1B2, ATP6V1D, ATP6V1E1, ATP6V1F, ATP9A, ATRX, ATXN10, ATXN7L3B, AUP1, AZIN1, BANF1, BAZ2B, BBLN, BCAP31, BCAS2, BCCIP, BDP1, BEX2, BEX4, BIRC6, BLOC1S1, BLOC1S6, BNIP3, BPTF, BRD2, BRI3, BTG2, BTG3, BUD23, BUD31, BZW1, C12orf57, C12orf75, C18orf32, C19orf53, C1D, C6orf62, CACYBP, CADM1, CALCOCO2, CALM3, CALU, CAMTA1, CAP1, CAPN2, CAPRIN1, CAPZA1, CAST, CBX5, CCDC12, CCDC186, CCDC47, CCDC50, CCNC, CCNL2, CCT2, CCT3, CCT4, CCT5, CCT6A, CCT7, CCT8, CD151, CD24, CD44, CD47, CD81, CDC37, CDC42BPA, CDC42SE2, CDC50A, CDC5L, CDKN1A, CDS2, CDV3, CEBPZ, CELF1, CFDP1, CHD2, CHD4, CHD9, CHGA, CHGB, CHID1, CHMP1B, CHMP2A, CHMP2B, CHPF, CHURC1, CIAO2B, CIB1, CISD2, CKB, CLDN4, CLDND1, CLINT1, CLK1, CLTA, CLTC, CMPK1, CMTM6, CNOT1, CNOT2, CNOT7, COA3, COMT, COPA, COPB1, COPB2, COPE, COPG1, COPS6, COPS9, COPZ1, COX14, COX16, CPEB4, CPNE3, CREB3L2, CRIP2, CS, CSNK1D, CSNK2B, CSRNP1, CSRP1, CTBP1, CTNNA1, CTNNB1, CTSA, CTSB, CTSD, CTSL, CTTN, CWC15, CYB5A, CYB5R3, CYC1, CYP51A1, DAG1, DCTN2, DCTN3, DDB1, DDOST, DDR1, DDX1, DDX17, DDX18, DDX21, DDX3X, DDX6, DEK, DENR, DEPP1, DGUOK, DHRS7, DHX15, DHX9, DMKN, DNAJB1, DNAJB11, DNAJB6, DNAJC15, DNAJC8, DNTTIP2, DPP7, DPY30, DST, DYNC1H1, DYNLT3, ECH1, ECHS1, EEF1D, EEIG1, EFCAB14, EGR1, EI24, EIF1AX, EIF2S2, EIF2S3, EIF3A, EIF3D, EIF3E, EIF3F, EIF3G, EIF3I, EIF3K, EIF3M, EIF4A3, EIF4E, EIF4G1, EIF5B, EIF6, ELF3, ELOC, ELOVL5, EMC10, EMC3, EMC4, EMC7, EML4, ENPP2, ENSA, ENY2, EPAS1, EPRS1, ERGIC3, ERLEC1, ERO1B, ERP29, ERP44, ESD, ETF1, ETNK1, F11R, FAM120B, FBXL5, FBXO21, FBXO7, FBXW11, FDFT1, FDPS, FGFR1, FIS1, FKBP2, FKBP3, FLNB, FLOT1, FNDC3A, FNDC3B, FOSB, FOXP1, FUBP1, FUCA2, FUNDC2, FUS, FXYD2, FYRD1, FYTTD1, G3BP1, G3BP2, GABARAPL1, GADD45A, GADD45B, GADD45GIP1, GANAB, GCC2, GCG, GCLM, GDI1, GDI2, GFPT1, GGNBP2, GINM1, GLG1, GLO1, GLS, GNB1, GNB2, GNG10, GNL3, GNPTG, GNS, GOLGB1, GOLM2, GOLPH3, GORASP2, GOT2, GPAA1, GPBP1, GPI, GPX1, GPX3, GRB2, GRINA, GRN, GRSF1, GSTO1, GSTP1, GTF2A2, GTF3A, GTF3C6, GUK1, H1-0, H1-2, H2AJ, H3-3A, HACD3, HADHA, HADHB, HEXA, HEXB, HGS, HIF1A, HIGD2A, HIPK2, HLA-B, HLA-E, HM13, HNRNPA3, HNRNPD, HNRNPF, HNRNPH1, HNRNPH3, HNRNPM, HNRNPR, HNRNPU, HP1BP3, HSD17B10, HSD17B12, HSPA1A, HSPA1B, HSPB1, HSPH1, HUWE1, HYOU1, IARS1, ID2, IDI1, IER2, IER3, IER3IP1, IFI27L2, IFI6, IFRD1, IFT57, IGFBP7, IK, IL6ST, ILF2, ILF3, INS, IP6K2, IQGAP1, IRF2BP2, ISCU, IST1, ITM2C, JAK1, JUN, JUNB, JUND, JUP, KARS1, KHDRBS1, KIAA1191, KIF1A, KIF1B, KIF3B, KLF6, KMT2A, KMT2C, KMT2E, KPNA6, KRT18, KRT8, LAMTOR1, LAMTOR4, LARP1, LDHA, LDLR, LEPROT, LGALS3BP, LGMN, LMAN1, LMAN2, LMBRD1, LMNA, LPP, LRPAP1, LRRFIP1, LSM3, LSM4, LSM7, LSR, LTBR, LUC7L3, MACF1, MACROH2A1, MAGED1, MAGED2, MAP1B, MAP2K3, MAP3K13, MAP4, MAPRE1, MAPRE2, MARCHF6, MBNL1, MBNL2, MCFD2, MCL1, MDH1, MDM4, MEAF6, METAP2, MFF, MICOS13, MIEN1, MIER1, MMADHC, MRPL20, MRPL22, MRPL3, MRPL42, MRPL51, MRPL57, MRPS16, MRPS21, MT1X, MT2A, MTCH1, MTDH, MTSS1, MYADM, MYDGF, MYH9, MYL12A, MYO1B, MYO6, MZT2B, N4BP2L2, NAA38, NAMPT, NAPA, NARS1, NAXE, NCKAP1, NCOA4, NCOR1, NDUFA10, NDUFA11, NDUFA12, NDUFA2, NDUFA3, NDUFA5, NDUFA7, NDUFA9, NDUFAF3, NDUFB10, NDUFB3, NDUFB7, NDUFS4, NDUFS6, NDUFS7, NDUFS8, NEMF, NENF, NFIC, NFKBIA, NFKBIZ, NGRN, NHERF1, NHP2, NICOL1, NIPBL, NKTR, NME1, NME2, NOL7, NOP10, NOP58, NPDC1, NPEPPS, NPTN, NR1D1, NR4A1, NRDC, NSRP1, NT5C3A, NUCB1, NUCKS1, NUTF2, OCIAD2, ODC1, OGT, OS9, OSTC, OTUB1, P4HTM, PA2G4, PAFAH1B2, PAK3, PALLD, PAM, PCGF5, PCM1, PCMT1, PCNP, PCSK1N, PCSK2, PDAP1, PDCD4, PDCD5, PDCD6, PDE4DIP, PDK3, PDK4, PDLIM1, PDLIM5, PDXDC1, PEMT, PER2, PERP, PFDN1, PFDN2, PFN2, PGAM1, PGRMC1, PHB2, PHC3, PHF3, PHIP, PHLDB2, PHPT1, PIGT, PITRM1, PJA2, PLD3, PLEKHB2, PLOD2, PLPP5, PLXNB2, PNISR, PNN, PNPLA8, PNRC1, PNRC2, POLR1D, POLR2A, POLR2B, POLR2E, POLR2F, POLR2I, POLR2K, POM121, PPA2, PPIG, PPP1R15A, PPP1R2, PPP2R1A, PPP6R3, PPT1, PRDX1, PRDX6, PRELID1, PRELID3B, PREPL, PRKDC, PRNP, PRPF40A, PRPF8, PRR13, PRRC2B, PRXL2A, PSMA4, PSMB2, PSMB3, PSMB5, PSMC1, PSMC2, PSMC3, PSMC5, PSMD1, PSMD11, PSMD12, PSMD14, PSMD2, PSMD4, PSMD7, PSMD8, PSME2, PSMF1, PTBP1, PTK2, PTP4A2, PTPN11, PTPRN, PTPRN2, PTS, PTTG1IP, PUF60, PUM1, QDPR, QPCT, QSOX1, RAB10, RAB11A, RAB11B, RAB11FIP1, RAB14, RAB18, RAB1B, RAB3B, RAB5C, RAB6A, RABAC1, RAD21, RAD23A, RANBP2, RAP1B, RASD1, RBBP4, RBBP7, RBIS, RBM17, RBM25, RBM3, RBM4, RBM47, RBM8A, RBMX, RBP1, RBX1, RCN1, RDH11, RDX, RFK, RHBDD2, RHOB, RHOBTB3, RIN2, RIOK3, RNF10, RNF11, RNF114, RNF149, RNF181, RNF19A, RNPS1, RPS27L, RRBP1, RSL1D1, RSL24D1, RSRC2, RTF2, RTL8C, RTRAF, RUFY3, RWDD1, S100A10, S100A11, S100A6, SAR1A, SAR1B, SAT1, SCAF11, SCAND1, SCARB2, SCD, SCFD1, SCG2, SCG3, SCGB2A1, SCGN, SCOC, SDC2, SDCBP, SDF4, SDHB, SDHD, SEC11A, SEC13, SEC24D, SEC63, SEL1L, SELENOH, SELENOS, SELENOW, SEPTIN7, SERBP1, SERINC3, SERPINB1, SET, SF3A1, SF3B2, SF3B4, SF3B5, SF3B6, SFPQ, SH3BGRL, SH3GLB1, SHISA5, SIVA1, SKIC3, SLC22A17, SLC25A39, SLC25A4, SLC29A1, SLC30A8, SLC30A9, SLC35B1, SLC38A2, SLC39A14, SLC7A2, SLC7A8, SLC9D1, SLTM, SMAD5, SMARCA5, SMARCE1, SMC3, SMC5, SMIM26, SMS, SND1, SNRNP27, SNRPB2, SNRPC, SNRPD1, SNRPD3, SNRPF, SNW1, SNX3, SOD2, SORBS2, SPATS2L, SPCS2, SPEN, SPINT1, SPTBN1, SREK1, SRI, SRP19, SRP54, SRP72, SRPK2, SRPRA, SRPRB, SRRM2, SRSF10, SRSF2, SRSF6, SRSF7, SRSF9, SSBP1, SSR3, SSU72, STAT3, STAU1, STMP1, STT3A, STXBP1, SUCLG1, SUCO, SUMF2, SUMO3, SUN1, SUPT16H, SUPT5H, SVIP, SYAP1, SYNCRIP, SYNGR2, SYVN1, TACC1, TAF9, TALDO1, TAPBP, TARDBP, TBCA, TBCB, TBL1XR1, TCEA1, TCEAL4, TCEAL9, TCERG1, TCF25, TCP1, TECR, TENT5A, TERF2IP, TFG, THOC2, THOC7, THRAP3, TIMM13, TIMM23, TIMM8B, TIPARP, TJP1, TLE5, TM4SF4, TM9SF2, TM9SF3, TMCO1, TMED3, TMED4, TMED7, TMEM147, TMEM14A, TMEM14B, TMEM14C, TMEM176B, TMEM205, TMEM208, TMEM219, TMEM230, TMEM50A, TMEM9, TMF1, TMOD1, TMX4, TNFRSF12A, TNFRSF21, TNRC6B, TOB1, TOMM20, TOMM5, TOP1, TOR1AIP1, TOR1AIP2, TOX4, TPM1, TPM4, TPP1, TPR, TRA2A, TRA2B, TRAPPC1, TRAPPC4, TSG101, TSPAN13, TSPAN7, TSPYL1, TSPYL4, TSTD1, TTC17, TTR, TUBA1C, TUBA4A, TUBB, TUBB4B, TUFM, TVP23B, TXLNA, TXNDC17, TXNL1, TXNRD1, U2SURP, UBA1, UBAP2L, UBE2B, UBE2D2, UBE2J1, UBE2N, UBE2V1, UBE4A, UBL3, UBR4, UCHL3, UFC1, UFM1, UQCRC1, UQCRC2, USP16, USP22, USP34, USP9X, UXT, VAMP3, VAMP8, VAT1, VCP, VDAC1, VDAC3, VEZF1, VKORC1, VMP1, VPS13C, VPS28, VPS29, WAC, WASF2, WASL, WBP11, WBP2, WDR1, WDR45B, WDR83OS, WNK1, WSB1, WSB2, WTAP, XRN2, YIF1A, YIPF3, YIPF6, YME1L1, YTHDC1, YTHDF2, YTHDF3, YWHAH, ZBTB20, ZC3H11A, ZC3H15, ZCRB1, ZFAND6, ZFP36, ZFR, ZMIZ1, ZNF106, ZNF207, ZNF24, ZNF292, ZNF395, ZNG1A, ZNG1B, ZNHIT1, ZRANB2
